Paper: PMC5663996
Gene lists read by software from the paper's tables and supplementary files (Rummagene). Names were converted to human gene symbols, whatever the organism studied; row order is not kept.

Column: MOL2-11-1508.nxml--Unnamed_0
Caption: enhanced levels of the mesenchymal marker vimentin, only 7.4% of the patients (n = **2**)  Gene expression analysis in immunodepleted blood fractions isolated from patients with mBC. A panel of different RNA transcripts corresponding to different cellular markers was tested by RT‐qPCR in immunodepleted blood fractions. Samples were considered positive if gene expression by 2−ΔCq was equal to or higher than 2−ΔCq + 1 SD as found in healthy donors. The same type of analysis was performed in the whole cohort (All) or in the cohort that was grouped according to the positivity (CS+) or negativity (CS−) of the patients in the CellSearch™ (CS) analysis. Stem cell marker (SCM); CellSearch™ (CS); (*n = 26) (**n = 6)VimentinE‐CadherinZEB1LKB1CD24CD44CD133All SCM
Genes (5): CD44 PROM1 STK11 ZEB1 CD24
